Paper: PMC10256156
Source: Rummagene, which extracts columns of genes from supplementary tables. Genes are given as human symbols even where the study used another organism, and not in the table's order.

Column: pcbi.1011138.pdf-3-Marks
Genes (6): MCM2, MCM3, MCM7, ORC2, ORC3, SCN10A
